Gene lists read by software from the paper's tables and supplementary files (Rummagene). Names were converted to human gene symbols, whatever the organism studied; row order is not kept.

Genes (14): CDX2, DNMT3A, GAPDH, GATA4, GATA6, IGF2R, KDM4C, NANOG, POU5F1, PRDM14, SOX2, SOX7, SUV39H1, SUV39H2
Column: peerj-07-5840-s001.docx-0-Gene
Caption: primers. The Primer sequences for quantitative reverse transcription-polymerase chain reaction (qRT-PCR) is shown in **Table S1**  Table S1. Primer sequences for qRT-PCR.List of primer sequences for qRT-PCR  Click here for additional data file

Genes (10): CDX2, DNMT3A, GATA4, GATA6, KDM4C, NANOG, POU5F1, PRDM14, SOX2, TET1
Column: peerj-07-5840-s002.xlsx-Figure_4-Figure_4
Caption: Raw data.Raw data for the figures  Click here for additional data file

Paper: PMC6327883
